Source: Rummagene, which extracts columns of genes from supplementary tables. Genes are given as human symbols even where the study used another organism, and not in the table's order.

Genes (1365): A4GALT, AAAS, ABCA5, ABCC8, ABCD4, ABCG4, ABHD3, ABHD4, ABHD6, ABLIM1, ABR, ABTB1, ACADSB, ACADVL, ACOT7, ACSL6, ACTA1, ACTL6B, ACTN1, ACTN4, ACTR1A, ACTR3B, ADAM10, ADAM11, ADAM8, ADAMTS7, ADAR, ADARB1, ADCY2, ADCY3, ADCY4, ADCY6, ADCY7, ADGRA3, ADGRB1, ADGRB2, ADH4, ADISSP, ADM, ADORA2B, AEBP1, AEBP2, AFG2B, AGK, AGPAT1, AGPAT4, AHNAK, AKAP13, AKIP1, AKR1C4, AKR7A3, AKT1, AKT3, ALDH1A1, ALDH3B1, ALDH4A1, ALDH6A1, ALDOC, ALKBH7, ALOX15, ALOX5AP, ALS2, AMHR2, AMIGO1, AMIGO3, AMPD3, ANK3, ANKH, ANKRD13D, ANKRD17, ANKS3, AOPEP, AP1AR, AP2A2, AP3B2, AP3D1, AP3S1, APOE, AQP5, ARF3, ARFGAP2, ARHGAP29, ARHGAP8, ARHGDIG, ARHGEF25, ARHGEF28, ARHGEF7, ARHGEF9, ARID1A, ARID1B, ARID4B, ARID5B, ARIH1, ARL14EP, ARL15, ARMC7, ARMCX2, ARMCX3, ARNT2, ARPC5L, ARRB2, ARSA, ASAH1, ASCL1, ASIC4, ASS1, ASTN1, ATF3, ATF7IP, ATG101, ATG12, ATG2A, ATOH8, ATOX1, ATP10D, ATP11A, ATP1A1, ATP2A3, ATP2B3, ATP6V0A4, ATP6V1B2, ATP6V1G1, ATXN3, AZI2, B3GALT4, B3GNT2, B4GALT7, BABAM2, BAG3, BAG6, BAIAP2, BAK1, BAZ1B, BAZ2B, BCAS3, BCL11B, BCL7A, BCR, BHLHE41, BMI1, BMP2, BNIP3, BOC, BRAF, BRCC3, BTBD10, BTBD3, BTG1, C10orf88, C12orf57, C1GALT1, C1QTNF1, C1orf50, C3, C8G, CA9, CACNA1C, CACNG2, CADM4, CALU, CAMK1, CAMK2D, CAMKK2, CAP1, CAPN2, CAPN5, CASP2, CASP3, CBLN1, CBR3, CBX8, CCDC106, CCDC107, CCDC117, CCDC17, CCDC181, CCDC28A, CCDC88A, CCK, CCND1, CCND2, CCNDBP1, CCNE1, CCNF, CCT3, CD200, CD2BP2, CD83, CD96, CDC25A, CDC25B, CDC26, CDC42EP4, CDCA8, CDH2, CDH22, CDH3, CDIP1, CDIPT, CDK17, CDK18, CDK20, CDKN1A, CDKN1C, CDKN2AIP, CDS1, CEACAM1, CEACAM4, CEBPB, CELSR2, CEMIP2, CENPE, CENPV, CEP250, CEP350, CEP41, CEP57, CERK, CFAP20, CFAP300, CGNL1, CHCHD5, CHD2, CHD6, CHEK2, CHGA, CHGB, CHIT1, CHLSN, CHRNA3, CHRNB1, CHST10, CHST12, CHTF8, CIB1, CITED2, CITED4, CKAP5, CLDN11, CLDN3, CLK4, CLMN, CLP1, CLU, CNKSR3, CNN1, CNN3, CNNM1, CNOT11, CNOT6L, CNRIP1, CNTNAP1, COG4, COL1A1, COL9A1, COL9A2, COMMD7, COPS3, COPZ1, COQ8A, CORO1C, CORO2B, CORT, COX11, COX17, COX4I2, COX6A1, CPAP, CPD, CPEB1, CPLX2, CPM, CRAT, CRIP1, CRTAP, CRY2, CRYAB, CSF1R, CSPG5, CSRP2, CTDSP1, CTNNB1, CTPS2, CTTN, CUEDC1, CUX1, CXADR, CXXC4, CXXC5, CYGB, CYTH3, DAG1, DAP, DAPK2, DAPK3, DDAH2, DDB1, DDC, DDIT3, DDN, DDT, DDX21, DDX24, DDX27, DFFA, DGAT2, DGCR6L, DGKZ, DHDDS, DHX29, DHX40, DIPK2A, DKK3, DLG3, DLK1, DLX3, DMTN, DNAH1, DNAJA3, DNAJC5, DNHD1, DNM3, DNMT3A, DOC2B, DOCK1, DOCK9, DOK6, DPAGT1, DPP7, DPY19L1, DPYD, DPYSL4, DRC4, DSP, DSTYK, DTX2, DUSP14, DUSP19, DUSP2, DUSP6, DYNC2LI1, DYNLL1, DYNLL2, DYNLRB2, EAF2, ECI2, ECM1, EED, EFHD1, EFNA4, EFNB3, EGFR, EGLN1, EGR2, EGR3, EGR4, EHD1, EHD2, EIF3D, EIF4B, EIF4G1, ELAVL4, ELF2, ELMO3, ELMOD3, ELOVL6, EMP1, EMP3, ENO3, ENTR1, EOLA1, EOLA2, EP400, EPAS1, EPHB1, EPM2AIP1, EPN2, EPS8L2, ERCC5, ESPN, ESRRA, ETNK1, ETV4, EXOSC4, EXOSC8, EZH1, F11R, FAAH, FAAP24, FABP3, FAF1, FAHD1, FAM117B, FAM13C, FAM171A1, FAM20C, FAM53B, FAM89A, FANCA, FAR1, FARP2, FAXC, FBXL15, FBXO30, FBXO32, FBXO33, FBXO38, FBXO6, FBXW4, FCGR2A, FCGRT, FEM1B, FER, FEZ2, FGF21, FHL1, FICD, FKBP10, FKBP14, FKBP9, FKBPL, FLII, FLYWCH1, FMNL1, FMNL2, FMO5, FN1, FNBP4, FOXK2, FOXO1, FRMD4A, FUCA1, FUNDC2, FURIN, FUT1, FXR1, FXYD6, FZD4, GABBR2, GABRB1, GADD45A, GADD45G, GALK1, GALNT10, GALNT14, GAP43, GAS2L1, GATA2, GATB, GCGR, GCNT1, GDAP1L1, GEMIN8, GFPT2, GGCX, GHDC, GHITM, GJB5, GKAP1, GLA, GLB1, GLIPR1, GMPPB, GMPR, GMPS, GNAI3, GNAO1, GNB1, GNB3, GNB4, GNG10, GNG3, GNPNAT1, GOSR2, GOT1, GPAT4, GPHA2, GPN1, GPR108, GPR137, GPR158, GPRC5C, GRAMD2B, GRB2, GRB7, GRIA2, GRIK5, GRIN2C, GRIN2D, GRK2, GRK6, GSR, GSS, GSTA1, GSTK1, GSTO2, GSTP1, GSTT2, GTF2B, GTF2E1, GTF2H1, GTF2H4, GTPBP2, GTPBP3, GUCA1A, GUCY1A1, GUCY1B1, H1-10, H2AC15, H2AC18, H2AC25, H3-4, H3C14, H3C15, H3C6, H4C1, H4C11, H4C12, H4C14, H4C2, H4C4, H4C5, H4C8, HACE1, HAND1, HAND2, HBEGF, HDAC1, HDAC5, HEATR5B, HEBP1, HEBP2, HES5, HIBCH, HIGD1A, HIPK1, HK2, HLA-DQA1, HLA-DQB2, HLA-DRB1, HLA-DRB5, HMG20B, HMOX1, HMOX2, HNRNPA2B1, HNRNPAB, HOXB2, HOXC10, HOXC4, HOXC5, HOXC6, HOXC8, HPCA, HPCAL1, HR, HS1BP3, HS3ST3B1, HSD11B1, HSD17B11, HSD17B7, HSPA1A, HSPA1B, HSPB8, HYLS1, ID2, ID4, IFI27L2, IFI35, IFNGR1, IFT122, IFT56, IFT57, IGF2, IGF2R, IGSF9, IKBKB, IL10RB, IL18, IMMT, INPP1, INTS11, INTS4, IRF1, IRF9, ISG20, ITGA1, ITGB7, ITPKC, JAG2, JAM2, JUN, JUND, KANK2, KBTBD4, KBTBD8, KCND1, KCNH1, KCNJ12, KCNJ14, KCNMA1, KCNN1, KCNN3, KCNRG, KCTD13, KCTD17, KDM8, KIAA0513, KIF2A, KIF3A, KIFC3, KLC3, KLF10, KLF11, KLF13, KLF6, KLHL12, KLHL42, KLHL5, KMT2A, KPNA2, KRT1, KYAT1, LACTB, LAMB3, LAMC1, LBR, LCK, LCMT2, LCP2, LDHD, LEO1, LETM2, LGALS3, LHX3, LIMK1, LIMK2, LMNA, LMTK2, LONP2, LPCAT3, LPL, LRPAP1, LRPPRC, LRRC41, LRRC8D, LSM14B, LTB, LTBR, LUC7L3, LYN, LZTS2, MAFG, MAGED2, MAGEE1, MAGEH1, MAP1LC3B, MAP6, MAPRE3, MARCHF6, MARVELD2, MAST3, MATK, MBOAT7, MCTS1, MDFI, MDM2, MDP1, MED13, MED25, MED31, MEST, METTL3, MFGE8, MFNG, MFSD1, MGAT1, MGAT4A, MGAT4B, MGMT, MGST3, MICU1, MINDY1, MKNK1, MLLT1, MLYCD, MMAA, MMP19, MMP2, MMUT, MOB1B, MON1B, MORC4, MPDZ, MPG, MPI, MPP2, MPP3, MPPED2, MPZL2, MRE11, MRGBP, MRPL1, MRPL10, MRPL16, MRPL18, MRPL41, MRPL42, MRPL49, MRPS15, MRPS23, MRPS31, MSH2, MSL1, MSL2, MSN, MTCL3, MTF1, MTMR10, MTUS1, MUC13, MUS81, MYCL, MYD88, MYEF2, MYL9, MYLIP, MYO5A, MYO6, MYOD1, MYT1, MYT1L, N4BP1, NAA10, NAA38, NAAA, NABP1, NAGPA, NAV1, NBN, NDC1, NDRG1, NDRG3, NDUFA6, NDUFB10, NDUFS3, NECTIN3, NEIL1, NEK3, NEU1, NFIL3, NFKB1, NFKB2, NFS1, NFYB, NGFR, NID1, NID2, NIN, NKD1, NKIRAS2, NLGN2, NME3, NME4, NNMT, NOC2L, NOC4L, NOLC1, NOMO1, NOMO2, NOMO3, NOS1AP, NOTCH2, NPHP1, NPR1, NPRL2, NPY, NR1I3, NR2C2, NR4A1, NR4A2, NR4A3, NRF1, NRP2, NRTN, NRXN1, NSG2, NSMCE2, NSRP1, NSUN2, NTHL1, NUCB2, NUDT1, NUDT6, NUMB, NUMBL, NUP155, NXPH4, OCLN, OGA, OGFOD1, OGG1, OLFM1, OMP, OPN3, ORC3, ORC4, ORMDL2, OSBP2, OSBPL6, OSGEP, OTUD1, P2RY12, PAF1, PAFAH1B3, PAIP2, PANK3, PANK4, PAQR5, PARD6G, PARP12, PARVB, PARVG, PC, PCDH1, PCDH9, PCDHA10, PCDHA12, PCDHA13, PCDHA4, PCDHA5, PCDHA6, PCDHA7, PCGF2, PCLO, PDCD11, PDCD4, PDE4A, PDGFA, PDGFC, PDGFRA, PDIA5, PDK2, PDLIM3, PDLIM5, PDLIM7, PDP2, PDPN, PECR, PEPD, PEX16, PEX5L, PEX7, PGAM2, PGF, PGGT1B, PGPEP1, PGR, PHB1, PHF2, PHF20L1, PHLDA1, PHLDB2, PI4K2B, PICALM, PIDD1, PIGC, PIK3CB, PIK3R2, PIK3R3, PIM2, PIP5K1B, PITPNM2, PITRM1, PKN3, PLAG1, PLAGL1, PLAT, PLAUR, PLCB1, PLCG2, PLD1, PLD3, PLEKHA5, PLEKHA6, PLEKHJ1, PLPPR2, PLXNA3, PLXNB1, PMPCB, PNN, PNPLA4, PODXL2, POFUT1, POLG, POLG2, POLK, POLR2I, POLR2J, POLR3C, POLRMT, POMT1, POU6F1, PPAT, PPIC, PPP2R2B, PPP2R2C, PPP2R3C, PPP2R5E, PPP3CA, PPP4R1, PPP4R2, PRAF2, PRCP, PRDX1, PRDX6, PRICKLE1, PRKAA1, PRKAG1, PRKAR2B, PRKCD, PRM2, PRMT3, PRNP, PROCR, PRPF18, PRPF38B, PRPH, PSMB2, PSMD3, PSME4, PTDSS2, PTEN, PTGER4, PTGFRN, PTH1R, PTOV1, PTPN18, PTPN2, PTPN21, PTPN23, PTPN9, PURB, QRSL1, QSOX1, QSOX2, QTRT1, RAB11FIP3, RAB27A, RAB34, RAB36, RAB3D, RAB40B, RAB5B, RACK1, RAD21, RAD54B, RAD9B, RADIL, RAF1, RAI1, RAMP3, RASA1, RASD2, RASSF5, RASSF7, RB1, RBBP4, RBCK1, RBM10, RCC2, RCN1, RDX, RET, RFX7, RFXAP, RGL1, RGL2, RGS12, RGS4, RHBDD3, RHOB, RIMKLA, RINT1, RIOK2, RIOX2, RIPK4, RITA1, RLIM, RMND1, RNASEH1, RNASEH2A, RNF125, RNF128, RNF151, RNF168, RNF31, RNF34, RNGTT, RNH1, ROBO1, ROM1, RPS16, RPS6KA3, RPS6KA5, RPS6KA6, RSBN1L, RSL1D1, RSL24D1, RSRP1, RTKN, RUFY1, S100A11, S100A13, S100A3, S100A6, SAMD11, SAMD4B, SARAF, SARS2, SAT2, SATB2, SCARB2, SCG2, SCN1B, SCN3B, SCN4B, SCRN2, SCRT1, SCTR, SDC4, SDHAF3, SDK2, SEC14L2, SEC22B, SEC24D, SELENOM, SELP, SEMA4F, SERPINB6, SERPINE1, SERPINE2, SERTAD3, SESN1, SF3B5, SFMBT1, SFPQ, SFXN3, SGCB, SGF29, SGK1, SGTA, SGTB, SH2D3C, SH3BP1, SH3BP5L, SH3RF1, SHISA5, SHMT2, SHQ1, SHTN1, SIAH1, SIL1, SIN3A, SIPA1L2, SIRPA, SIRT7, SLC11A2, SLC12A7, SLC16A3, SLC16A6, SLC17A7, SLC25A10, SLC25A17, SLC27A1, SLC29A1, SLC2A3, SLC2A4, SLC2A5, SLC2A8, SLC30A1, SLC30A4, SLC31A1, SLC33A2, SLC35D1, SLC37A4, SLC3A2, SLC41A2, SLC44A2, SLC45A1, SLC45A3, SLC47A1, SLC4A8, SLC50A1, SLC52A2, SLC5A5, SLC5A6, SLC60A1, SLC6A2, SLC7A5, SLC8A2, SLC9A5, SLCO3A1, SLCO4A1, SLIT2, SMAD7, SMAP2, SMARCC2, SMARCD3, SMIM14, SNAP91, SNCB, SNRK, SNRNP25, SNRNP70, SNRPA1, SNUPN, SNX11, SNX27, SNX33, SORBS3, SOX4, SPAG4, SPARC, SPART, SPATA19, SPATA46, SPDYA, SPHK2, SPINT1, SPRED2, SPSB1, SPTBN1, SPTBN4, SRCAP, SRD5A1, SREK1, SRPRB, SRSF11, SRXN1, SSTR2, SSU72, ST6GALNAC3, STARD5, STAT2, STEAP3, STIM2, STK10, STOM, STOML1, STRADA, STRADB, STRN4, STX11, STX1A, STX1B, STX2, STX3, STX6, STX8, SUMF2, SUMO3, SUPT16H, SUV39H2, SV2A, SWAP70, SYAP1, SYN2, SYNC, SYNM, SYP, SYT11, SYT17, TAF10, TAGLN2, TAL1, TANC2, TAOK3, TAP2, TAPBP, TBC1D1, TBC1D17, TBX2, TBX3, TCEA2, TCEAL1, TCHP, TCIRG1, TDP1, TDRD7, TELO2, TENM2, TES, TFF3, TGIF2, TGM2, TH, THADA, THEM4, THOC7, THOP1, THRA, THUMPD3, THY1, TIMM8A, TIMMDC1, TIMP2, TIPARP, TJP1, TLCD3A, TLE4, TLX2, TM7SF3, TM9SF4, TMED1, TMEFF2, TMEM150A, TMEM184B, TMEM260, TMEM51, TMEM59L, TMEM62, TMUB1, TNFAIP8, TNFSF12, TNFSF13, TNKS2, TNNC2, TNNT2, TNR, TOMM70, TOP2B, TOP3A, TOR1B, TOX4, TP53INP1, TPM3, TPMT, TRAF6, TRAM1, TRAPPC12, TRAPPC2, TRAPPC3, TRERF1, TRIB2, TRIB3, TRIM16, TRIM2, TRIM23, TRIM24, TRIM37, TRIM8, TRIM9, TRIOBP, TROAP, TRPC4, TRPV2, TSC22D2, TSEN34, TSGA10, TSNAXIP1, TSPAN17, TSPAN2, TSPAN5, TSPYL4, TTC1, TTC28, TTC39A, TTC9C, TTF2, TTLL7, TUBB2B, TUBGCP4, TUFM, TUSC2, TWSG1, TXNDC16, TXNIP, TXNRD1, TXNRD3, UBA52, UBAC1, UBASH3B, UBE2B, UBE2L6, UBE2Q1, UBE4A, UBL4A, UBP1, UBXN4, UFC1, UGGT1, UNC13A, UNC5A, UNC79, UNK, UQCRH, UROS, USB1, USP22, USP31, USP8, UTP11, UTP20, VAMP1, VAMP7, VASP, VAV2, VAV3, VCL, VDAC2, VEGFA, VPS18, VPS8, VRK3, WARS2, WDHD1, WDR24, WDR62, WDR7, WDR89, WEE1, WHRN, WIF1, WIPI2, WNT4, WNT5A, WSB1, WWOX, XDH, XPR1, XTBD1, XYLT2, YAE1, YAP1, YEATS4, YPEL1, ZBTB45, ZBTB5, ZBTB8A, ZC3H10, ZC3H13, ZC3H8, ZCCHC17, ZFHX3, ZFP36L2, ZFYVE1, ZKSCAN1, ZMIZ1, ZMYM6, ZMYND10, ZNF23, ZNF235, ZNF276, ZNF354A, ZNF365, ZNF385A, ZNF443, ZNF462, ZNF580, ZNF608, ZNF644, ZNF691, ZNF764, ZNRD2, ZSCAN20
Column: pone.0103740.s002.xls-sheet1-Unnamed_1
Caption: for both, BA and PPA groups (Fig. 3, complete lists provided in Table S1, **S2**)  List of differentially expressed genes unique for BA.(XLS)  Click here for additional data file

Genes (897): AAK1, ABRAXAS1, ACAA2, ACAT2, ACE, ACLY, ACOT13, ACP2, ACSL5, ACTN3, ADAM15, ADAM23, ADGRG1, ADGRL2, ADIPOR2, ADORA2A, ADPRHL1, AGA, AIFM2, AJUBA, AKAP5, AKAP8L, AKR1B10, ALCAM, ALDH16A1, ALDOA, ALG10B, ALG5, ALPK1, ALYREF, AMDHD2, AMFR, ANG, ANKZF1, ANLN, ANP32B, ANP32E, ANPEP, ANXA13, AP5Z1, APLP2, APP, AQP11, ARAF, ARG2, ARHGAP11A, ARHGAP18, ARHGAP22, ARHGEF2, ARL2BP, ARSB, ASF1B, ASPM, ASRGL1, ATAD2, ATAD5, ATAT1, ATF5, ATL1, ATP1A3, ATP1B2, ATP4A, ATP6V1C2, ATP6V1G2, ATP9B, ATRAID, AURKA, AURKB, AVEN, B3GALNT1, B4GALNT1, B9D1, BARD1, BAZ1A, BCAT1, BCCIP, BCKDHA, BCL7C, BCLAF1, BCO1, BDH2, BHLHE40, BIN1, BLM, BLOC1S1, BLOC1S6, BOK, BRCA1, BRCA2, BRD2, BRF2, BST2, BTG2, BUB1, BUB1B, C11orf52, C11orf71, C18orf54, C1QTNF2, C1orf115, C1orf21, CA11, CA5B, CAAP1, CABLES1, CACNA2D1, CADPS, CALCOCO1, CALY, CAMK2G, CAMKV, CAPG, CARD9, CASP6, CASP7, CAST, CBR4, CBS, CCDC12, CCDC134, CCNA2, CCNB1, CCNB2, CCNE2, CCNY, CCSAP, CD248, CD40, CD59, CD7, CD74, CDC20, CDC42EP2, CDC45, CDCA2, CDCA3, CDCA4, CDCA5, CDH1, CDK2AP1, CDK5RAP2, CDKN1B, CDKN2C, CDKN3, CDT1, CEND1, CENPI, CENPK, CENPQ, CENPT, CENPU, CEP152, CEP295, CFAP53, CFLAR, CGN, CGREF1, CHAF1A, CHAF1B, CHD3, CHEK1, CHPT1, CHST11, CHTF18, CIB2, CIT, CKAP2, CKAP4, CKB, CKLF, CKS1B, CKS2, CLCNKB, CLDN6, CLDN7, CLIC1, CLIC3, CLK1, CLSPN, CLYBL, CMKLR1, CNDP1, COL11A2, COL18A1, COL5A1, COL5A3, COL8A2, COMT, COMTD1, COPS7A, COQ9, COX6B2, CPNE6, CREB3L1, CRISPLD2, CRLF1, CRTAC1, CST6, CTF1, CTR9, CTSV, CUEDC2, CUL2, CYB561, CYB5R3, CYP2D6, CYP4F12, CYP4F2, CYP4F8, CYP51A1, DAAM1, DBH, DCK, DCPS, DCTN6, DDIAS, DDRGK1, DDX11, DDX39A, DECR1, DEK, DENR, DES, DHFR, DHH, DHRS4, DHX38, DIAPH3, DLGAP2, DLGAP5, DMAC2L, DMPK, DNAH2, DNAI1, DNAI2, DNAJC9, DNM1L, DNMT1, DPP6, DPYSL3, DPYSL5, DSCC1, DSN1, DUSP1, DYNC2I2, DYRK2, DYSF, DZIP3, E2F1, E2F8, EBP, ECPAS, ECT2, EEF1A2, EEF2K, EFNA1, EFNA3, EFS, EGR1, EIF4G2, EIPR1, ELK3, ELMO2, EMG1, EMILIN1, EML4, ENTPD3, EP300, EPB41L3, EPB41L5, EPC1, EPDR1, EPHX2, ERAP1, ERBB3, ERCC6L, ERH, ERI2, ESPL1, ETFRF1, ETHE1, EXO1, FA2H, FAH, FAM117A, FAM120C, FANCB, FANCD2, FBLN1, FBP2, FBXO16, FBXO5, FCHO1, FCRLA, FCSK, FEN1, FEV, FIS1, FLNC, FLOT1, FMR1, FNBP1, FOLR1, FOS, FOXM1, FRA10AC1, FRMD6, FSTL3, FXYD5, FXYD7, FZD2, FZD7, G0S2, G2E3, GABBR1, GABRD, GADD45GIP1, GALM, GALR2, GAMT, GAS6, GATA3, GBE1, GCAT, GCHFR, GEMIN6, GINS1, GINS4, GIPR, GMNN, GNG7, GNS, GOLM1, GPD1, GPNMB, GPR19, GPR4, GPX3, GSN, GSTM2, GTF2I, GTSE1, GUSB, GZMA, H1-0, HABP4, HACD2, HADH, HAT1, HBA1, HBA2, HCK, HDGF, HDHD5, HELLS, HERC3, HES6, HEY1, HFE, HIRIP3, HIVEP2, HLA-E, HLA-G, HMGB1, HMGB2, HMMR, HNRNPH3, HOOK3, HPD, HRAS, HSDL2, HSPA4L, HSPB6, HTRA1, ICAM1, ICAM5, ICOSLG, IDI1, IER3, IFITM1, IGFBP2, IGFBP5, IGFBP6, IKBKE, IL34, INCENP, INO80E, INTS8, IPO9, IQGAP1, IQGAP3, IRAK1, IRF3, IRS2, ISL1, ITGA7, ITGB3BP, ITGB4, ITPKA, ITPKB, ITPR2, IVNS1ABP, JADE2, JPH3, KAT2B, KAZALD1, KCNAB3, KCTD12, KDM5B, KEL, KHDRBS3, KIF11, KIF14, KIF15, KIF18A, KIF20A, KIF20B, KIF22, KIF23, KIF2C, KIF4A, KIF7, KIFC1, KIFC2, KLC1, KLF2, KLHDC3, KNL1, KNSTRN, KNTC1, KRT18, KRT7, KRT8, LAGE3, LAMB2, LANCL2, LDB3, LDLR, LGALS3BP, LGALS9, LHPP, LIG1, LIG4, LIN54, LIN7B, LIN9, LINGO1, LIPE, LMNB2, LNX2, LOXL2, LOXL3, LRP4, LRP5, LRRC4B, LSM3, LSM4, LSM5, LSM8, LTBP4, LXN, LYNX1, MACROD1, MAD2L1, MAGI1, MAOA, MAP2, MAP4K1, MAPK8IP3, MARCHF2, MARCHF3, MARK1, MBNL3, MCF2L, MCM10, MCM2, MCM3, MCM4, MCM5, MCM6, MCM7, MCM8, MCPH1, MCUB, MDC1, MED26, MED30, MELK, MEPCE, MERTK, MGME1, MGST1, MGST2, MICALL2, MIF4GD, MIS12, MKI67, MKKS, MLX, MMP14, MMS22L, MND1, MOGS, MPPE1, MR1, MRPL37, MRPL55, MRTO4, MSANTD2, MSL3, MT1A, MT1E, MT1X, MT2A, MT3, MTBP, MTERF4, MTHFD2, MTMR2, MUC1, MVP, MXD3, MYBL1, MYBL2, MYH6, MYO1B, MYO9A, NAB2, NAP1L5, NARS2, NASP, NAT8, NCALD, NCAM1, NCAPD2, NCAPD3, NCAPG2, NCAPH, NCAPH2, NCOA3, NDC80, NECAB2, NEFL, NEGR1, NEK1, NFATC1, NFIC, NGEF, NHERF1, NHP2, NIPAL2, NISCH, NKIRAS1, NMB, NOA1, NOS3, NPAT, NPDC1, NPRL3, NPTX1, NQO1, NQO2, NR2F2, NREP, NRG2, NSD2, NSG1, NSUN4, NT5C3B, NT5DC2, NUBP1, NUCKS1, NUDT18, NUF2, NUP107, NUP85, NUPR1, NUSAP1, NXT1, OAT, OBSL1, OLFML3, OPLAH, ORC1, ORC6, OTUD7B, P2RX2, P3H2, P3H3, PACRG, PADI2, PANK1, PARP9, PARVA, PASK, PATJ, PATZ1, PBK, PBXIP1, PCBD1, PCDHA11, PCK2, PCLAF, PCNA, PDE8A, PDHX, PEX10, PFKP, PFN1, PHF14, PHF7, PHGDH, PHOSPHO1, PI16, PIGK, PIGQ, PIK3IP1, PIMREG, PKMYT1, PKP3, PLAAT3, PLEKHB1, PLEKHG2, PLIN3, PLK1, PLK2, PLK4, PLP2, PLS1, PLTP, PMF1, PMM2, POC1A, POLA2, POLB, POLD1, POLD3, POLE, POLE2, POLE3, PON2, PPARA, PPM1J, PPP1R16A, PPP1R1B, PPP2R2A, PPRC1, PRC1, PRG2, PRKAG2, PRKAR1B, PRPS2, PRRT1, PSAP, PSAT1, PSMB8, PSPH, PSRC1, PTGER3, PTGES, PTGR3, PTN, PTPA, PTPRN2, PTS, PTTG1, PYGL, QNG1, QPCTL, QRICH2, R3HDM1, RAB11FIP4, RAB22A, RAB33A, RAB3A, RAB3B, RACGAP1, RAD1, RAD18, RAD51AP1, RAD54L, RAMP2, RAPGEF5, RAPSN, RASGRP2, RASL12, RBBP8, RBM11, RBMS3, RBMX, RCBTB2, RECQL4, REX1BD, RFC3, RFC4, RFC5, RGS10, RGS2, RGS3, RHCE, RHD, RHPN2, RIMBP2, RIOK1, RNASE4, RNASEH2B, RND2, RORC, RPA2, RPL35A, RPLP1, RPP21, RPP25, RPRD2, RRAS, RRM1, RRM2, RRP15, SAMD10, SARDH, SCAMP1, SCX, SDF4, SDHAF2, SELENBP1, SEMA3B, SEMA4A, SEMA6A, SEPHS1, SEPTIN8, SERPINI1, SETD1B, SFSWAP, SGO1, SH3D19, SH3GL3, SH3KBP1, SIRT4, SKA1, SLBP, SLC18A1, SLC20A1, SLC25A13, SLC25A3, SLC29A2, SLC35F6, SLC38A2, SLC39A6, SLC6A9, SLFN11, SLIT3, SMC2, SMC4, SMYD3, SNRPN, SNURF, SPAG5, SPATA6, SPC24, SPC25, SPCS3, SPDL1, SPHK1, SPN, SPOCK2, SPP2, SPR, SRC, SRSF6, SSBP3, SSX2IP, ST7, ST8SIA3, STAG2, STAT1, STAT3, STAT6, STC2, STK32C, STMN1, STN1, STXBP1, STYXL1, SULT2B1, SUMF1, SURF4, SUSD2, SUV39H1, SV2B, SYCN, SYCP3, SYNCRIP, SYT1, SYT13, SYT5, TACC3, TAF1D, TAGLN3, TBX4, TCEA3, TCEAL3, TCF19, TCF25, TCF4, TCN2, TDRD3, TEDC2, TEKT1, TERF1, TEX14, TFAP4, TFCP2L1, TFPI, TFR2, TGFB1I1, TGFB2, TGFBI, THBS3, THNSL1, TIMELESS, TIMM17B, TIMM21, TIMM22, TINAGL1, TKT, TLR4, TMEM200B, TMEM256, TMPRSS6, TNPO1, TNRC6A, TOMM34, TOP2A, TOPBP1, TOR1AIP2, TP53, TP53I11, TPD52L1, TPM1, TPPP3, TRAF3IP2, TRAIP, TRAPPC14, TRIM34, TRIM6, TRIP13, TRPC3, TSC22D4, TSLIG3B, TTBK1, TTK, TTYH2, TUBB6, TUBE1, TUBGCP3, TUFT1, TYMS, UBE2C, UBE2E3, UBE2T, UBL7, UCHL1, UGDH, UHRF1, UNC5B, UNC5C, UNG, UPF3B, UPK3A, UROD, USF2, USP1, VAMP4, VAMP8, VPREB3, VRK1, WDR13, WDR25, WFDC2, WFS1, WNK2, XPA, ZBED3, ZBTB2, ZBTB20, ZC3H7B, ZCCHC12, ZHX1, ZHX2, ZMYND8, ZNF189, ZNF213, ZNF367, ZNF423, ZNF467, ZNF532, ZNFX1
Column: pone.0103740.s003.xls-sheet1-Unnamed_1
Caption: both, BA and PPA groups (Fig. 3, complete lists provided in Table S1, S2, **S3**)  List for differentially expressed genes, common for PPA and BA.(XLS)  Click here for additional data file

Genes (321): AAMDC, ACAT1, ACY1, ACY3, ADAMTSL4, ADHFE1, AGRN, AHCY, APBB3, APC, AQR, ARHGAP27, ARHGEF5, ARID2, ARL4A, ARL6IP6, ARMCX1, ATP2B2, ATR, ATXN7, BBS7, BDKRB2, BET1, BHMT, BNIP2, BTD, CACNA1H, CADM1, CAMK1G, CAPRIN1, CASP8AP2, CC2D1A, CCDC91, CCL27, CCL7, CD320, CDC14B, CDC16, CDK2, CDS2, CELF6, CEP290, CEP57L1, CETN3, CHRNA5, CHRNB4, CHST1, CLPB, CLPTM1L, CLSTN3, COG7, COQ7, CPEB2, CPNE5, CRB3, CREBZF, CREG1, CRELD2, CRH, CTH, CYP2S1, CZIB, DAZAP1, DBN1, DCTD, DDX18, DDX52, DENND6A, DERL2, DET1, DHRS1, DHX58, DLL4, DNAJB11, DNAL1, DNASE1L3, DONSON, ECHDC2, EDC4, EID2B, EIF5, ELF3, ELMO1, ENKD1, ENOX2, ENTPD6, ERCC4, ERP44, EZH2, FAM32A, FBLIM1, FBXL3, FBXO4, FGD2, FGFR1, FILIP1, FMOD, FNDC3A, FOXO4, FSTL1, FXN, FZD5, GAPDHS, GARNL3, GCH1, GDF15, GET4, GFER, GIT2, GLCCI1, GLI1, GLS, GNMT, GNPDA2, GSTM1, GSTM5, GTF2A1, H3C1, HAO2, HEATR6, HERC1, HMGB3, HMGN2, HOPX, HOXD1, HOXD9, HPSE, HRH3, HSD11B2, HSD17B12, HSP90B1, HSPA4, HYOU1, IFNAR1, IGHMBP2, IL4R, ING3, INTS13, KAT5, KATNB1, KCNC1, KCNJ11, KIFBP, KISS1R, KLF1, KLF5, KLHL24, LCN2, LMBR1L, LNPK, LRATD2, LSS, LTV1, LZTFL1, MAGI2, MANF, MAP3K10, MAP3K14, MBD3, MCAM, ME1, MEIS1, MEX3B, MICAL1, MLEC, MMD, MMP15, MPLKIP, MRPL13, MRPS26, MRS2, MTMR1, MYBPC2, MYCN, MYH7, MZT2B, NAA25, NACAD, NDFIP1, NEFH, NEFM, NEUROD1, NFASC, NFE2, NFU1, NHERF4, NIPBL, NIPSNAP3A, NLK, NSDHL, NXPH3, OAS1, OGDH, OSTC, PADI3, PAH, PAK6, PALB2, PANK2, PAPSS2, PARP8, PCBP2, PCED1A, PCGF5, PDCL3, PDIA4, PDIA6, PDK1, PDS5B, PDXDC1, PER1, PFAS, PGM1, PI4KA, PIM1, PLAC8, PLGRKT, PLPP3, PLS3, PMP22, PNPLA6, POLD2, PPL, PREP, PREPL, PRIM2, PRKCG, PRRX2, PSMC3IP, PTGES3, PTPN1, PTPRS, RAB11B, RAB8B, RABGAP1L, RABGGTB, RAC1, RAD50, RAPGEF3, RARS2, RASD1, RASIP1, RBM15B, REXO2, RFC2, RGS5, RIF1, RNPC3, RP9, RPN2, RSPH1, RTN4IP1, RYBP, S100A5, SAV1, SCT, SDF2L1, SEL1L, SEMA6D, SENP3, SEPTIN5, SERTAD1, SFN, SGCA, SH3BGRL, SLC12A5, SLC43A1, SLC44A1, SMC1A, SMC6, SMG1, SMTN, SNCA, SNRPA, SNX16, SPTSSA, SRGAP2, SSR2, ST3GAL5, STAU2, STC1, SUN2, SYTL4, TANK, TBC1D4, TDRKH, TENT2, TGM3, TIGAR, TLE3, TMEM33, TMEM97, TNRC6B, TOE1, TPH1, TRIM46, TRIO, TRIP12, TSPAN6, TUBB, TUBB3, TUBB4B, TUBGCP2, TXNL4B, UBA5, UBXN8, UCHL5, VAC14, WHR1, WWP2, XBP1, XPO4, XRN1, YARS2, ZBTB17, ZBTB35, ZBTB46, ZCCHC9, ZNF518A, ZNF653, ZNF668
Column: pone.0103740.s001.xls-sheet1-Unnamed_1
Caption: as common for both, BA and PPA groups (Fig. 3, complete lists provided in **Table S1**)  List of differentially expressed genes unique for PPA.(XLS)  Click here for additional data file

Paper: PMC4149359
